Paper: PMC9574492 (part 5 of 7)
Gene lists read by software from the paper's tables and supplementary files (Rummagene). Names were converted to human gene symbols, whatever the organism studied; row order is not kept.

Column: CTM2-12-e1084-s002.xlsx-Sheet1-Unnamed_311
Caption: obtained using a Keyence BZ‐X700 microscope (Keyence, Osaka, Japan). For antibody information, see Table **S1**  Supporting Information  Click here for additional data file
Genes (9): ABHD3, CTSD, FNBP1L, GPANK1, MCAM, PSMB8, SERF2, SH3KBP1, ZIC2

Column: CTM2-12-e1084-s002.xlsx-Sheet1-Unnamed_312
Caption: obtained using a Keyence BZ‐X700 microscope (Keyence, Osaka, Japan). For antibody information, see Table **S1**  Supporting Information  Click here for additional data file
Genes (8): EFHD2, FOXA1, KMO, PSMB10, SIX2, SSR1, TRIP13, UBASH3B

Column: CTM2-12-e1084-s002.xlsx-Sheet1-Unnamed_313
Caption: obtained using a Keyence BZ‐X700 microscope (Keyence, Osaka, Japan). For antibody information, see Table **S1**  Supporting Information  Click here for additional data file
Genes (9): CFAP90, CMSS1, FGF11, FOXK1, IFI44L, MTREX, PPDPF, PSCA, RPS24

Column: CTM2-12-e1084-s002.xlsx-Sheet1-Unnamed_314
Caption: obtained using a Keyence BZ‐X700 microscope (Keyence, Osaka, Japan). For antibody information, see Table **S1**  Supporting Information  Click here for additional data file
Genes (8): ANG, ARPC2, ATP6V1D, CHAF1A, CORO1C, FRAT1, PRRC2A, SLC22A23

Column: CTM2-12-e1084-s002.xlsx-Sheet1-Unnamed_315
Caption: obtained using a Keyence BZ‐X700 microscope (Keyence, Osaka, Japan). For antibody information, see Table **S1**  Supporting Information  Click here for additional data file
Genes (9): AGFG2, EBNA1BP2, FRRS1L, LRRC8A, MCM7, POLG, PRR15L, SLC25A17, SMCO4

Column: CTM2-12-e1084-s002.xlsx-Sheet1-Unnamed_316
Caption: obtained using a Keyence BZ‐X700 microscope (Keyence, Osaka, Japan). For antibody information, see Table **S1**  Supporting Information  Click here for additional data file
Genes (7): ALDH6A1, ARPC4, ENOSF1, FSD2, JAG2, PRPSAP1, SLC25A18

Column: CTM2-12-e1084-s002.xlsx-Sheet1-Unnamed_317
Caption: obtained using a Keyence BZ‐X700 microscope (Keyence, Osaka, Japan). For antibody information, see Table **S1**  Supporting Information  Click here for additional data file
Genes (9): ATP6AP1, DEF6, FAM222A, FUCA1, MT-CYB, PRPF8, RSPH14, SLC25A20, TRNP1

Column: CTM2-12-e1084-s002.xlsx-Sheet1-Unnamed_318
Caption: obtained using a Keyence BZ‐X700 microscope (Keyence, Osaka, Japan). For antibody information, see Table **S1**  Supporting Information  Click here for additional data file
Genes (9): ENPP5, FZD2, GLTP, MELTF, PRPF19, SEM1, SLC29A2, SRRM1, VCAN

Column: CTM2-12-e1084-s002.xlsx-Sheet1-Unnamed_319
Caption: obtained using a Keyence BZ‐X700 microscope (Keyence, Osaka, Japan). For antibody information, see Table **S1**  Supporting Information  Click here for additional data file
Genes (8): AXL, B3GNT3, CEACAM1, CNDP2, G6PC3, PROSER2, SEC61A2, SLC2A12

Column: CTM2-12-e1084-s002.xlsx-Sheet1-Unnamed_320
Caption: obtained using a Keyence BZ‐X700 microscope (Keyence, Osaka, Japan). For antibody information, see Table **S1**  Supporting Information  Click here for additional data file
Genes (9): ANAPC11, GAB2, GSN, KCNAB2, PRMT2, RIPPLY3, RPL22, SLC35B3, SUCLG1

Column: CTM2-12-e1084-s002.xlsx-Sheet1-Unnamed_321
Caption: obtained using a Keyence BZ‐X700 microscope (Keyence, Osaka, Japan). For antibody information, see Table **S1**  Supporting Information  Click here for additional data file
Genes (8): FSCN3, GABARAPL1, ICAM2, JAG1, PDIA4, PRKCZ, PTPRD, SLC38A4

Column: CTM2-12-e1084-s002.xlsx-Sheet1-Unnamed_322
Caption: obtained using a Keyence BZ‐X700 microscope (Keyence, Osaka, Japan). For antibody information, see Table **S1**  Supporting Information  Click here for additional data file
Genes (8): GABRD, GAL3ST4, PLSCR4, PRKAR2B, RTN4, SLC43A3, TMC5, VWCE

Column: CTM2-12-e1084-s002.xlsx-Sheet1-Unnamed_323
Caption: obtained using a Keyence BZ‐X700 microscope (Keyence, Osaka, Japan). For antibody information, see Table **S1**  Supporting Information  Click here for additional data file
Genes (9): DDIAS, GALC, KRT18, MYC, PRKAR2A, QSOX1, RHOBTB3, SLC5A8, SUSD2

Column: CTM2-12-e1084-s002.xlsx-Sheet1-Unnamed_324
Caption: obtained using a Keyence BZ‐X700 microscope (Keyence, Osaka, Japan). For antibody information, see Table **S1**  Supporting Information  Click here for additional data file
Genes (8): CARHSP1, GALK2, H3-3B, MCM6, PRKAB1, RAP1GAP, SLIT3, TMEM14B

Column: CTM2-12-e1084-s002.xlsx-Sheet1-Unnamed_325
Caption: obtained using a Keyence BZ‐X700 microscope (Keyence, Osaka, Japan). For antibody information, see Table **S1**  Supporting Information  Click here for additional data file
Genes (8): C1orf21, EHD4, GALNT10, NOS1, PRKAA2, SLC22A3, SNAP91, TOMM5

Column: CTM2-12-e1084-s002.xlsx-Sheet1-Unnamed_326
Caption: obtained using a Keyence BZ‐X700 microscope (Keyence, Osaka, Japan). For antibody information, see Table **S1**  Supporting Information  Click here for additional data file
Genes (7): CDH11, GAS2L1, PPTC7, SEMA4B, SNCA, USP54, ZKSCAN1

Column: CTM2-12-e1084-s002.xlsx-Sheet1-Unnamed_327
Caption: obtained using a Keyence BZ‐X700 microscope (Keyence, Osaka, Japan). For antibody information, see Table **S1**  Supporting Information  Click here for additional data file
Genes (9): ATRX, BMAL2, COPB1, DAPL1, GAS7, PLAAT3, PPP1R9B, PRMT1, SNX25

Column: CTM2-12-e1084-s002.xlsx-Sheet1-Unnamed_328
Caption: obtained using a Keyence BZ‐X700 microscope (Keyence, Osaka, Japan). For antibody information, see Table **S1**  Supporting Information  Click here for additional data file
Genes (9): ACOXL, GATA6, NPW, PPP1R9A, RNF145, SGMS1, SNX8, TBC1D10B, TSC22D3

Column: CTM2-12-e1084-s002.xlsx-Sheet1-Unnamed_329
Caption: obtained using a Keyence BZ‐X700 microscope (Keyence, Osaka, Japan). For antibody information, see Table **S1**  Supporting Information  Click here for additional data file
Genes (9): CASTOR1, CENPN, CNIH2, HS3ST2, MYDGF, PPP1R1B, PPTC7, PRR5L, SOBP

Column: CTM2-12-e1084-s002.xlsx-Sheet1-Unnamed_330
Caption: obtained using a Keyence BZ‐X700 microscope (Keyence, Osaka, Japan). For antibody information, see Table **S1**  Supporting Information  Click here for additional data file
Genes (9): GABRG3, GCNT2, HEATR1, NDRG1, OPTN, PKMYT1, PPP1R13B, SOX4, SUMO2

Column: CTM2-12-e1084-s002.xlsx-Sheet1-Unnamed_331
Caption: obtained using a Keyence BZ‐X700 microscope (Keyence, Osaka, Japan). For antibody information, see Table **S1**  Supporting Information  Click here for additional data file
Genes (9): GFOD1, IFITM3, ITIH2, PHLDB1, PPM1L, SC5D, SLC38A2, SPI1, XRCC2

Column: CTM2-12-e1084-s002.xlsx-Sheet1-Unnamed_332
Caption: obtained using a Keyence BZ‐X700 microscope (Keyence, Osaka, Japan). For antibody information, see Table **S1**  Supporting Information  Click here for additional data file
Genes (9): CARHSP1, GFRA1, MLPH, NAP1L4, PPL, PTPRE, SNX30, SPNS2, UGCG

Column: CTM2-12-e1084-s002.xlsx-Sheet1-Unnamed_333
Caption: obtained using a Keyence BZ‐X700 microscope (Keyence, Osaka, Japan). For antibody information, see Table **S1**  Supporting Information  Click here for additional data file
Genes (9): GGPS1, KYNU, NTF4, PPIP5K2, RPS25, SECISBP2L, SEMA6B, SPOCK2, TSPAN14

Column: CTM2-12-e1084-s002.xlsx-Sheet1-Unnamed_334
Caption: obtained using a Keyence BZ‐X700 microscope (Keyence, Osaka, Japan). For antibody information, see Table **S1**  Supporting Information  Click here for additional data file
Genes (9): ALDH1A3, FAU, GJC3, HMGN2, POLR1G, PPFIBP2, RGS19, SDSL, SPON2

Column: CTM2-12-e1084-s002.xlsx-Sheet1-Unnamed_335
Caption: obtained using a Keyence BZ‐X700 microscope (Keyence, Osaka, Japan). For antibody information, see Table **S1**  Supporting Information  Click here for additional data file
Genes (9): CHAC2, CHN2, DTX3L, G0S2, GJD3, MAP2K3, NIBAN1, PPDPF, SPRYD3

Column: CTM2-12-e1084-s002.xlsx-Sheet1-Unnamed_336
Caption: obtained using a Keyence BZ‐X700 microscope (Keyence, Osaka, Japan). For antibody information, see Table **S1**  Supporting Information  Click here for additional data file
Genes (8): ARL4C, GLA, MIDN, MT2A, PPA2, STC1, TDRKH, XIAP

Column: CTM2-12-e1084-s002.xlsx-Sheet1-Unnamed_337
Caption: obtained using a Keyence BZ‐X700 microscope (Keyence, Osaka, Japan). For antibody information, see Table **S1**  Supporting Information  Click here for additional data file
Genes (9): CHST8, COX7A2, EEF1A1, EPHA10, FOXE1, GLI1, PON3, RAC2, STC2

Column: CTM2-12-e1084-s002.xlsx-Sheet1-Unnamed_338
Caption: obtained using a Keyence BZ‐X700 microscope (Keyence, Osaka, Japan). For antibody information, see Table **S1**  Supporting Information  Click here for additional data file
Genes (9): ANG, CAPN1, GLI2, IFI44, KLF13, PDE4B, POLR2F, STK39, TMEM237

Column: CTM2-12-e1084-s002.xlsx-Sheet1-Unnamed_339
Caption: obtained using a Keyence BZ‐X700 microscope (Keyence, Osaka, Japan). For antibody information, see Table **S1**  Supporting Information  Click here for additional data file
Genes (7): GLI3, LOXL3, POLG, PPP1R7, SKA3, STRADB, TRAF4

Column: CTM2-12-e1084-s002.xlsx-Sheet1-Unnamed_340
Caption: obtained using a Keyence BZ‐X700 microscope (Keyence, Osaka, Japan). For antibody information, see Table **S1**  Supporting Information  Click here for additional data file
Genes (9): CCDC125, CNN2, GLIS2, KIF20A, PALM2AKAP2, POF1B, STYK1, TFRC, TRIP11

Column: CTM2-12-e1084-s002.xlsx-Sheet1-Unnamed_341
Caption: obtained using a Keyence BZ‐X700 microscope (Keyence, Osaka, Japan). For antibody information, see Table **S1**  Supporting Information  Click here for additional data file
Genes (8): CMC2, GLO1, POC1B-GALNT4, SULT1C4, TBX3, TLE4, TNFSF10, TRAP1

Column: CTM2-12-e1084-s002.xlsx-Sheet1-Unnamed_342
Caption: obtained using a Keyence BZ‐X700 microscope (Keyence, Osaka, Japan). For antibody information, see Table **S1**  Supporting Information  Click here for additional data file
Genes (9): ABRACL, AHR, CORO1C, GLRX, HM13, PMAIP1, RUMY2, SV2A, TMEM26

Column: CTM2-12-e1084-s002.xlsx-Sheet1-Unnamed_343
Caption: obtained using a Keyence BZ‐X700 microscope (Keyence, Osaka, Japan). For antibody information, see Table **S1**  Supporting Information  Click here for additional data file
Genes (9): ANP32E, CDKN1C, CHML, CP, GMPPA, MMP9, PLXNB2, TBC1D16, ZCRB1

Column: CTM2-12-e1084-s002.xlsx-Sheet1-Unnamed_344
Caption: obtained using a Keyence BZ‐X700 microscope (Keyence, Osaka, Japan). For antibody information, see Table **S1**  Supporting Information  Click here for additional data file
Genes (9): FUS, GNG2, IFNE, KRT80, NDUFA13, PLSCR3, SLC25A19, SNX14, TBC1D30

Column: CTM2-12-e1084-s002.xlsx-Sheet1-Unnamed_345
Caption: obtained using a Keyence BZ‐X700 microscope (Keyence, Osaka, Japan). For antibody information, see Table **S1**  Supporting Information  Click here for additional data file
Genes (8): GNL3, ILDR1, KIAA1671, PLSCR1, SLC31A1, SRSF7, TBPL1, WDHD1

Column: CTM2-12-e1084-s002.xlsx-Sheet1-Unnamed_346
Caption: obtained using a Keyence BZ‐X700 microscope (Keyence, Osaka, Japan). For antibody information, see Table **S1**  Supporting Information  Click here for additional data file
Genes (8): BORCS7, FYRD1, GNL3L, HOMER3, LMO4, PLS1, PRXL2A, RUNX2

Column: CTM2-12-e1084-s002.xlsx-Sheet1-Unnamed_347
Caption: obtained using a Keyence BZ‐X700 microscope (Keyence, Osaka, Japan). For antibody information, see Table **S1**  Supporting Information  Click here for additional data file
Genes (8): GNPDA1, ITGB1, MT1A, PLEKHA6, PLPP2, STARD5, TCF21, TMEM230

Column: CTM2-12-e1084-s002.xlsx-Sheet1-Unnamed_348
Caption: obtained using a Keyence BZ‐X700 microscope (Keyence, Osaka, Japan). For antibody information, see Table **S1**  Supporting Information  Click here for additional data file
Genes (9): C9orf40, GNPTG, MGAM, PLLP, POTEH, PRDX4, SUPT3H, TCF7, TRA2B

Column: CTM2-12-e1084-s002.xlsx-Sheet1-Unnamed_349
Caption: obtained using a Keyence BZ‐X700 microscope (Keyence, Osaka, Japan). For antibody information, see Table **S1**  Supporting Information  Click here for additional data file
Genes (9): ATOSA, ATP5IF1, GOLGA8R, LAMA2, PLEKHS1, PPP1R14B, SALL2, STAT1, TEF

Column: CTM2-12-e1084-s002.xlsx-Sheet1-Unnamed_350
Caption: obtained using a Keyence BZ‐X700 microscope (Keyence, Osaka, Japan). For antibody information, see Table **S1**  Supporting Information  Click here for additional data file
Genes (9): CCNB2, ENO1, GJC2, GOLPH3, PLEKHH1, TGFB1, VASN, ZBTB20, ZSWIM6

Column: CTM2-12-e1084-s002.xlsx-Sheet1-Unnamed_351
Caption: obtained using a Keyence BZ‐X700 microscope (Keyence, Osaka, Japan). For antibody information, see Table **S1**  Supporting Information  Click here for additional data file
Genes (9): GORASP1, INTS6, N4BP3, NLE1, PLEKHG3, RGS11, ROMO1, TMEM132A, ZNF48

Column: CTM2-12-e1084-s002.xlsx-Sheet1-Unnamed_352
Caption: obtained using a Keyence BZ‐X700 microscope (Keyence, Osaka, Japan). For antibody information, see Table **S1**  Supporting Information  Click here for additional data file
Genes (9): BEGAIN, BTG2, CORO1A, GPATCH2, PLEKHB2, SEL1L, SKA1, TMEM150A, TMEM44

Column: CTM2-12-e1084-s002.xlsx-Sheet1-Unnamed_353
Caption: obtained using a Keyence BZ‐X700 microscope (Keyence, Osaka, Japan). For antibody information, see Table **S1**  Supporting Information  Click here for additional data file
Genes (8): ANKUB1, DDR1, GNG4, GPC6, PLEKHA6, SYNC, TMEM140, VMA12

Column: CTM2-12-e1084-s002.xlsx-Sheet1-Unnamed_354
Caption: obtained using a Keyence BZ‐X700 microscope (Keyence, Osaka, Japan). For antibody information, see Table **S1**  Supporting Information  Click here for additional data file
Genes (7): CDK4, CENPK, GPD1L, LRRFIP2, OSER1, PLEKHA5, TMEM220

Column: CTM2-12-e1084-s002.xlsx-Sheet1-Unnamed_355
Caption: obtained using a Keyence BZ‐X700 microscope (Keyence, Osaka, Japan). For antibody information, see Table **S1**  Supporting Information  Click here for additional data file
Genes (9): COX17, DYNLRB1, GPR108, MYH14, PLEC, SFN, SPATA13, SRPK1, TMEM45A

Column: CTM2-12-e1084-s002.xlsx-Sheet1-Unnamed_356
Caption: obtained using a Keyence BZ‐X700 microscope (Keyence, Osaka, Japan). For antibody information, see Table **S1**  Supporting Information  Click here for additional data file
Genes (9): BANK1, CPNE3, DLC1, GPHRB, GTF2I, NPM1, PLCE1, TIPE3, TTLL10

Column: CTM2-12-e1084-s002.xlsx-Sheet1-Unnamed_357
Caption: obtained using a Keyence BZ‐X700 microscope (Keyence, Osaka, Japan). For antibody information, see Table **S1**  Supporting Information  Click here for additional data file
Genes (9): ARL4A, GPT2, PLCB3, PRKAR1B, SCCPDH, SRP72, TNRC18, ZBTB25, ZFHX2

Column: CTM2-12-e1084-s002.xlsx-Sheet1-Unnamed_358
Caption: obtained using a Keyence BZ‐X700 microscope (Keyence, Osaka, Japan). For antibody information, see Table **S1**  Supporting Information  Click here for additional data file
Genes (9): CCPG1, GNAZ, GRAMD2B, PLAUR, PRKAR1B, PSMA2, ST6GALNAC2, TP73, VPS37B

Column: CTM2-12-e1084-s002.xlsx-Sheet1-Unnamed_359
Caption: obtained using a Keyence BZ‐X700 microscope (Keyence, Osaka, Japan). For antibody information, see Table **S1**  Supporting Information  Click here for additional data file
Genes (9): CDC6, GRIK5, KCTD15, PLAGL2, RGL1, RPL13A, TRAF3, USP14, VMP1

Column: CTM2-12-e1084-s002.xlsx-Sheet1-Unnamed_360
Caption: obtained using a Keyence BZ‐X700 microscope (Keyence, Osaka, Japan). For antibody information, see Table **S1**  Supporting Information  Click here for additional data file
Genes (9): ARHGEF37, CNP, GSS, LINGO3, LRFN4, MT1X, PKP4, RPL5, TRERF1

Column: CTM2-12-e1084-s002.xlsx-Sheet1-Unnamed_361
Caption: obtained using a Keyence BZ‐X700 microscope (Keyence, Osaka, Japan). For antibody information, see Table **S1**  Supporting Information  Click here for additional data file
Genes (8): COX8A, EID1, GSTZ1, NKX1-2, PKP2, POTEG, TRHDE, WDR62

Column: CTM2-12-e1084-s002.xlsx-Sheet1-Unnamed_362
Caption: obtained using a Keyence BZ‐X700 microscope (Keyence, Osaka, Japan). For antibody information, see Table **S1**  Supporting Information  Click here for additional data file
Genes (9): ARID3C, GTF3C6, PAQR5, PDIA6, PIM1, PKN2, SH3BGRL3, TLR6, TRIL

Column: CTM2-12-e1084-s002.xlsx-Sheet1-Unnamed_363
Caption: obtained using a Keyence BZ‐X700 microscope (Keyence, Osaka, Japan). For antibody information, see Table **S1**  Supporting Information  Click here for additional data file
Genes (9): DNPH1, GXYLT2, LRP4, MBOAT1, PKM, PLEKHG4B, PRPF40A, TMSB4X, TRIM27

Column: CTM2-12-e1084-s002.xlsx-Sheet1-Unnamed_364
Caption: obtained using a Keyence BZ‐X700 microscope (Keyence, Osaka, Japan). For antibody information, see Table **S1**  Supporting Information  Click here for additional data file
Genes (9): HDAC4, MMP3, PARP10, PKIG, SLC43A2, SNRPF, TECR, TRIM6, WWC1

Column: CTM2-12-e1084-s002.xlsx-Sheet1-Unnamed_365
Caption: obtained using a Keyence BZ‐X700 microscope (Keyence, Osaka, Japan). For antibody information, see Table **S1**  Supporting Information  Click here for additional data file
Genes (9): ATP8B1, COL9A1, H3-3A, HDHD2, LMNB1, PKD2, SH3TC1, TRMT10A, YWHAE

Column: CTM2-12-e1084-s002.xlsx-Sheet1-Unnamed_366
Caption: obtained using a Keyence BZ‐X700 microscope (Keyence, Osaka, Japan). For antibody information, see Table **S1**  Supporting Information  Click here for additional data file
Genes (9): ARNT, CIITA, ETS1, HEBP2, LIMCH1, NUP214, PITPNA, PTPN13, TRPC4

Column: CTM2-12-e1084-s002.xlsx-Sheet1-Unnamed_367
Caption: obtained using a Keyence BZ‐X700 microscope (Keyence, Osaka, Japan). For antibody information, see Table **S1**  Supporting Information  Click here for additional data file
Genes (8): BMPER, C5orf58, DRAXIN, HEG1, KALRN, PIK3C2A, SLFN5, TSC22D3

Column: CTM2-12-e1084-s002.xlsx-Sheet1-Unnamed_368
Caption: obtained using a Keyence BZ‐X700 microscope (Keyence, Osaka, Japan). For antibody information, see Table **S1**  Supporting Information  Click here for additional data file
Genes (9): AP2S1, ECM1, GJA1, HELLS, INSM2, ITIH6, NDUFB11, PIGT, TSSK4

Column: CTM2-12-e1084-s002.xlsx-Sheet1-Unnamed_369
Caption: obtained using a Keyence BZ‐X700 microscope (Keyence, Osaka, Japan). For antibody information, see Table **S1**  Supporting Information  Click here for additional data file
Genes (9): AURKA, DOK7, HELZ2, PIGR, RORC, RPA3, SOD2, SPCS2, TTC12

Column: CTM2-12-e1084-s002.xlsx-Sheet1-Unnamed_370
Caption: obtained using a Keyence BZ‐X700 microscope (Keyence, Osaka, Japan). For antibody information, see Table **S1**  Supporting Information  Click here for additional data file
Genes (8): CCDC88A, HEMK1, HSPB1, NBR1, PIGP, UNC13B, VDAC2, ZFHX2

Column: CTM2-12-e1084-s002.xlsx-Sheet1-Unnamed_371
Caption: obtained using a Keyence BZ‐X700 microscope (Keyence, Osaka, Japan). For antibody information, see Table **S1**  Supporting Information  Click here for additional data file
Genes (8): COPB2, GLB1L3, GRPEL2, HERC1, PIGH, RPL36A, SLIT3, UQCC1

Column: CTM2-12-e1084-s002.xlsx-Sheet1-Unnamed_372
Caption: obtained using a Keyence BZ‐X700 microscope (Keyence, Osaka, Japan). For antibody information, see Table **S1**  Supporting Information  Click here for additional data file
Genes (9): AHDC1, AKIRIN2, HERPUD1, NDUFB3, PGM2L1, PIEZO1, PPAN, SERPINB6, USP27X

Column: CTM2-12-e1084-s002.xlsx-Sheet1-Unnamed_373
Caption: obtained using a Keyence BZ‐X700 microscope (Keyence, Osaka, Japan). For antibody information, see Table **S1**  Supporting Information  Click here for additional data file
Genes (8): HGD, LARP7, NEO1, PGBD5, PHLDA1, TNFRSF10B, UBR7, VCAM1

Column: CTM2-12-e1084-s002.xlsx-Sheet1-Unnamed_374
Caption: obtained using a Keyence BZ‐X700 microscope (Keyence, Osaka, Japan). For antibody information, see Table **S1**  Supporting Information  Click here for additional data file
Genes (9): HIC1, HNRNPAB, MGST1, MPV17L, MTDH, PHIP, PLXDC1, RBX1, VCAN

Column: CTM2-12-e1084-s002.xlsx-Sheet1-Unnamed_375
Caption: obtained using a Keyence BZ‐X700 microscope (Keyence, Osaka, Japan). For antibody information, see Table **S1**  Supporting Information  Click here for additional data file
Genes (9): BBLN, HID1, KCNC4, NT5DC1, PHF20L1, SHC2, TMEM59L, TSC22D2, VEGFA

Column: CTM2-12-e1084-s002.xlsx-Sheet1-Unnamed_376
Caption: obtained using a Keyence BZ‐X700 microscope (Keyence, Osaka, Japan). For antibody information, see Table **S1**  Supporting Information  Click here for additional data file
Genes (9): ARMCX3, BARX1, CHST11, CPM, EXT1, HIF1AN, IGFBP2, PHF14, VWF

Column: CTM2-12-e1084-s002.xlsx-Sheet1-Unnamed_377
Caption: obtained using a Keyence BZ‐X700 microscope (Keyence, Osaka, Japan). For antibody information, see Table **S1**  Supporting Information  Click here for additional data file
Genes (9): ANXA3, CLSTN3, DCLK2, H2BC5, HAUS8, NT5DC2, PHC3, PIM3, WASF2

Column: CTM2-12-e1084-s002.xlsx-Sheet1-Unnamed_378
Caption: obtained using a Keyence BZ‐X700 microscope (Keyence, Osaka, Japan). For antibody information, see Table **S1**  Supporting Information  Click here for additional data file
Genes (8): CIBAR1, COA3, CRIM1, H2BC21, KDSR, PGLYRP1, TMEM92, WNT5B

Column: CTM2-12-e1084-s002.xlsx-Sheet1-Unnamed_379
Caption: obtained using a Keyence BZ‐X700 microscope (Keyence, Osaka, Japan). For antibody information, see Table **S1**  Supporting Information  Click here for additional data file
Genes (9): ASPM, DCAF6, EBI3, HLCS, ITPRIPL1, KHDRBS1, PGAP4, SLC38A2, ZFP41

Column: CTM2-12-e1084-s002.xlsx-Sheet1-Unnamed_380
Caption: obtained using a Keyence BZ‐X700 microscope (Keyence, Osaka, Japan). For antibody information, see Table **S1**  Supporting Information  Click here for additional data file
Genes (9): CDV3, CREBBP, FBP1, HMCN2, PGAP2, RDX, SLC7A3, SPINT1, ZMAT3

Column: CTM2-12-e1084-s002.xlsx-Sheet1-Unnamed_381
Caption: obtained using a Keyence BZ‐X700 microscope (Keyence, Osaka, Japan). For antibody information, see Table **S1**  Supporting Information  Click here for additional data file
Genes (9): CMPK2, HMGCS1, HSPG2, PFKL, RMI2, RPL38, SYT16, TMED4, ZNF223

Column: CTM2-12-e1084-s002.xlsx-Sheet1-Unnamed_382
Caption: obtained using a Keyence BZ‐X700 microscope (Keyence, Osaka, Japan). For antibody information, see Table **S1**  Supporting Information  Click here for additional data file
Genes (8): ARHGAP45, GNE, PFDN1, PLEK2, PNN, SNRPN, SUSD6, ZNF229

Column: CTM2-12-e1084-s002.xlsx-Sheet1-Unnamed_383
Caption: obtained using a Keyence BZ‐X700 microscope (Keyence, Osaka, Japan). For antibody information, see Table **S1**  Supporting Information  Click here for additional data file
Genes (8): AGO2, KLF6, NKIRAS2, PDCD11, PER3, SEZ6L2, TMX4, ZNF239

Column: CTM2-12-e1084-s002.xlsx-Sheet1-Unnamed_384
Caption: obtained using a Keyence BZ‐X700 microscope (Keyence, Osaka, Japan). For antibody information, see Table **S1**  Supporting Information  Click here for additional data file
Genes (9): ARHGAP11B, DRAP1, HNRNPA3, IFIT1, KBTBD6, PER2, RNF213, THRAP3, ZNF319

Column: CTM2-12-e1084-s002.xlsx-Sheet1-Unnamed_385
Caption: obtained using a Keyence BZ‐X700 microscope (Keyence, Osaka, Japan). For antibody information, see Table **S1**  Supporting Information  Click here for additional data file
Genes (9): BRI3, CLUL1, E2F1, HNRNPC, NOP10, PEA15, PFAS, RPL6, ZNF423

Column: CTM2-12-e1084-s002.xlsx-Sheet1-Unnamed_386
Caption: obtained using a Keyence BZ‐X700 microscope (Keyence, Osaka, Japan). For antibody information, see Table **S1**  Supporting Information  Click here for additional data file
Genes (9): ALDH3A2, CXCL16, DCDC2, HNRNPD, MAP2K2, PDLIM5, POLA2, SLC1A5, ZNF469

Column: CTM2-12-e1084-s002.xlsx-Sheet1-Unnamed_387
Caption: obtained using a Keyence BZ‐X700 microscope (Keyence, Osaka, Japan). For antibody information, see Table **S1**  Supporting Information  Click here for additional data file
Genes (9): AGR2, CBX3, ENTPD5, HOXD1, PDCL3, PLCXD2, SLC39A7, STRIP2, ZNF473

Column: CTM2-12-e1084-s002.xlsx-Sheet1-Unnamed_388
Caption: obtained using a Keyence BZ‐X700 microscope (Keyence, Osaka, Japan). For antibody information, see Table **S1**  Supporting Information  Click here for additional data file
Genes (9): AHR, DNAJC12, DPP9, HS6ST2, PDCD6, RPL22L1, TMED10, TRAF1, ZNF503

Column: CTM2-12-e1084-s002.xlsx-Sheet1-Unnamed_389
Caption: obtained using a Keyence BZ‐X700 microscope (Keyence, Osaka, Japan). For antibody information, see Table **S1**  Supporting Information  Click here for additional data file
Genes (8): ECE1, GPC1, HSD17B13, NUSAP1, PCOLCE, PSMG1, SMARCA1, ZNF552

Column: CTM2-12-e1084-s002.xlsx-Sheet1-Unnamed_390
Caption: obtained using a Keyence BZ‐X700 microscope (Keyence, Osaka, Japan). For antibody information, see Table **S1**  Supporting Information  Click here for additional data file
Genes (8): EMC7, GNA14, HSD17B4, LARGE2, MFSD6, PCBD2, RPS20, ZNF618

Column: CTM2-12-e1084-s002.xlsx-Sheet1-Unnamed_391
Caption: obtained using a Keyence BZ‐X700 microscope (Keyence, Osaka, Japan). For antibody information, see Table **S1**  Supporting Information  Click here for additional data file
Genes (9): COL9A2, CPS1, HSD17B8, HSPA1B, MAPK8IP1, NDUFA2, PBX1, UBE2S, ZNF75D

Column: CTM2-12-e1084-s002.xlsx-Sheet1-Unnamed_392
Caption: obtained using a Keyence BZ‐X700 microscope (Keyence, Osaka, Japan). For antibody information, see Table **S1**  Supporting Information  Click here for additional data file
Genes (9): BAIAP2, CYP27A1, FAM161A, GFI1, HSPA1A, KMT2C, OLFML2A, PARVA, ZNF789

Column: CTM2-12-e1084-s002.xlsx-Sheet1-Unnamed_393
Caption: obtained using a Keyence BZ‐X700 microscope (Keyence, Osaka, Japan). For antibody information, see Table **S1**  Supporting Information  Click here for additional data file
Genes (9): ALDH2, BICD2, DAAM1, ERC2, HSPA1B, PARP14, RADX, TNFSF10, ZSCAN21

Column: CTM2-12-e1084-s002.xlsx-Sheet1-Unnamed_394
Caption: obtained using a Keyence BZ‐X700 microscope (Keyence, Osaka, Japan). For antibody information, see Table **S1**  Supporting Information  Click here for additional data file
Genes (7): HSPA1L, IL4R, KIF21B, PARD6B, PUS7, RPS16, VAMP2

Column: CTM2-12-e1084-s002.xlsx-Sheet1-Unnamed_395
Caption: obtained using a Keyence BZ‐X700 microscope (Keyence, Osaka, Japan). For antibody information, see Table **S1**  Supporting Information  Click here for additional data file
Genes (7): ACAT1, FOSL1, HSPA6, NUDT1, PAQR6, TMSB10, TNFRSF10C

Column: CTM2-12-e1084-s002.xlsx-Sheet1-Unnamed_396
Caption: obtained using a Keyence BZ‐X700 microscope (Keyence, Osaka, Japan). For antibody information, see Table **S1**  Supporting Information  Click here for additional data file
Genes (7): HOXB2, HOXC11, HTT, IL1R1, PAM, TNFRSF18, ZFP36L2

Column: CTM2-12-e1084-s002.xlsx-Sheet1-Unnamed_397
Caption: obtained using a Keyence BZ‐X700 microscope (Keyence, Osaka, Japan). For antibody information, see Table **S1**  Supporting Information  Click here for additional data file
Genes (8): CSGALNACT1, EIF4EBP1, HUS1, MRPL57, OTULINL, PAK1, PPIF, UQCRH

Column: CTM2-12-e1084-s002.xlsx-Sheet1-Unnamed_398
Caption: obtained using a Keyence BZ‐X700 microscope (Keyence, Osaka, Japan). For antibody information, see Table **S1**  Supporting Information  Click here for additional data file
Genes (6): BSPRY, CHPT1, HYPK, PAICS, TBC1D4, ZNF669

Column: CTM2-12-e1084-s002.xlsx-Sheet1-Unnamed_399
Caption: obtained using a Keyence BZ‐X700 microscope (Keyence, Osaka, Japan). For antibody information, see Table **S1**  Supporting Information  Click here for additional data file
Genes (7): ASIC2, CAPG, IBA57, ICOS, OCIAD1, PAFAH1B3, TRIQK

Column: CTM2-12-e1084-s002.xlsx-Sheet1-Unnamed_400
Caption: obtained using a Keyence BZ‐X700 microscope (Keyence, Osaka, Japan). For antibody information, see Table **S1**  Supporting Information  Click here for additional data file
Genes (8): AFDN, CCDC28B, FAM216A, FNIP2, ICA1, MAST4, P2RX4, SNRPB

Column: CTM2-12-e1084-s002.xlsx-Sheet1-Unnamed_401
Caption: obtained using a Keyence BZ‐X700 microscope (Keyence, Osaka, Japan). For antibody information, see Table **S1**  Supporting Information  Click here for additional data file
Genes (6): CROT, ICAM5, KIF13B, MCM5, OTUD4, TRAM1

Column: CTM2-12-e1084-s002.xlsx-Sheet1-Unnamed_402
Caption: obtained using a Keyence BZ‐X700 microscope (Keyence, Osaka, Japan). For antibody information, see Table **S1**  Supporting Information  Click here for additional data file
Genes (7): AKAP19, CPNE9, EIF6, FMOD, IER5, OSR1, PRDX3
